Gene lists read by software from the paper's tables and supplementary files (Rummagene). Names were converted to human gene symbols, whatever the organism studied; row order is not kept.

Genes (468): MAP3K12 ARHGEF16 ADISSP GLUL GBE1 TMEM135 ATXN2L CHPT1 AGPAT2 NDUFB7 GNAI1 DLD ALDH6A1 RPLP2 FADS1 CBLN1 NT5DC1 CA4 ATP5MG ACSF2 SNAP25 MTCL2 HSPE1 PLA2G4A CDKN2C ALDH9A1 TM7SF2 TPSG1 PDHA1 RARRES2 PKD1L1 HIGD1A NDUFAF1 CCN2 HSPA12A AKR7A2 EXOC3L1 SLC7A4 RBP7 ACADS HSD17B4 NDUFB5 FAH PRR12 ACTBL2 KCNAB2 FAM89A CAPN5 DBI PRELID3B CELSR1 SRRM2 AMH PLCB2 MPC2 PCDHGC3 AK4 NMNAT2 PRDX6 PJA1 MOGAT1 CADM2 MMAB HSDL2 DIAPH1 FLAD1 CMTM5 CKS1B UQCRC2 PCBD1 CLSTN3 ANKRD65 NDUFB3 FFAR4 AACS PCCA CXXC4 SLC25A33 ARMH1 GPR180 NKAPL COX6A1 ALDH1L1 SYN2 IQCN PXMP2 TCP1 BTNL9 ATP5ME ETFB ELOVL3 PIK3R6 ST13 ELOVL5 HDC CIC GPN3 BCAP31 CEBPA PFKFB3 SDHB SLC45A3 MTHFD1 CPAMD8 SPR METTL5 MTARC1 AVEN ZMIZ2 TUFT1 ATP5F1B SDHD HACD2 PGRMC1 AMZ2 PRDX3 SDS TWIST1 OXCT1 KIF25 MRPL54 FCN2 CPED1 DNAH6 FAM171A2 SUCLG1 SLC5A6 NMB NRIP1 GPX4 CACNB4 SLC2A4 BRD4 BDH1 ANGPTL8 ETV6 NUP210 ATP6V0E2 FAHD1 MYO3B ACO1 KRT79 ISOC2 ECH1 PHF21A PRKAR2B COMMD6 NFU1 GLRB PLIN5 SMAD3 PHGDH ANXA3 QDPR CPNE5 COX5B FH GPT SLC4A4 SLC9A1 ZBTB7B ROBO2 MRPL40 HEBP2 STOX1 ISM1 PHB1 SLC9C1 ACSM5 ACADM MMP15 ATPAF1 PHKA2 TLDC2 APOBR NDRG4 TFPI2 SOD1 RIPOR3 MLXIP VEGFD MESP1 MIGA2 UGT2B4 TMEM200A RNF157 AVPI1 NTNG2 ADORA1 ACOT4 NDUFAB1 LSP1 HRH2 CLVS1 STBD1 CS TRHDE MCCC1 ACSS2 TNFRSF11B MLX TMEM126A TMEM163 NDUFA8 VWCE CCDC9B C1orf53 SUCLG2 SKA2 PCYT2 CD300LG CDCP1 SCRN2 PFKFB1 BASP1 TOM1L1 TTC38 FITM2 BTBD6 CYB5A PLD6 CRHBP OSTM1 C14orf180 LETMD1 PARVG KMT2D BOLA3 PRRG3 ACAT1 PKP1 SLC16A7 YPEL4 HADH DOK3 TREML1 AGXT SCUBE1 KIAA1958 ANO6 ENO2 VEGFB ALDH2 RBP1 SPON1 BOLA1 SCOC RASL10B ATP5PD SCD C7 FERMT2 ANKRD46 GLYAT MTIF3 TMEM230 TMEM120A USP30 MPST ATP5MK PPP1R1B UQCRH FANCE NDUFA1 AURKAIP1 DHTKD1 DCTN6 MRTFA DRAXIN AZGP1 KGD4 PRDX2 ACER3 PEX11A CDH13 SPX REEP3 DHRS3 PDHX HIBADH PCCB MSRB2 UCP1 ANXA6 LYRM1 ACBD5 THEM6 ISOC1 KCNN4 SLC15A2 BOK MUC20 RNFT1 TMEM218 EIF3K CHI3L1 HMCES TCHH RBM48 ERI2 BNIP3 ATP23 GREB1 UBXN8 MANEA ITGAX PAPLN MYZAP FDFT1 NDUFA6 SPATA9 FGFRL1 DOCK3 BCL2L2 MRPL16 NR1H3 PLCXD1 COX7A2 IARS2 ACACA ALDOC TMEM139 PROKR1 SNX3 BTG3 NDUFS4 DEFB132 PRAG1 ACVR1C CHP1 ACO2 IFNLR1 IGFBP4 G0S2 TIMM23 PPP4R4 RIN3 TMEM141 RMDN3 CMIP ETFA LACTB2 GYS2 MRPS15 TSPAN3 SUCLA2 SHMT1 PSPH OLFM4 PSG1 CAT CERT1 MMD GPR146 MAP4K1 ORMDL3 TYRO3 DENND2B ATP5MC3 MGAT5B FADS2 ECHDC3 NLGN2 STMN2 GRPEL1 HLTF NUDT14 SGK2 LRRN4CL NDUFA2 ATPSCKMT PMM1 ZNF865 SYNGAP1 MMUT NEDD4L DUSP4 RAB44 GJC3 IL1RN RDH5 PEPD PTGR1 ATP5PF MAN1C1 FRMD1 HSD17B13 CDA MRPL43 GCDH OXSM MRPS7 PFDN2 DECR1 HIGD2A NDUFB6 PTPN3 NECAB1 PRLR ZFP92 SLC25A51 CLIP3 DNPH1 TOMM20 CYCS PPARG BCL9 HSPD1 DBT ANGPT4 ASPNAT ZNF703 ADRB1 OR51E1 UQCR10 HACL2 TCF15 ETFDH CHCHD10 CEP295NL MRPS33 DCPH1 ABCB5 ECHS1 LSAMP SLC25A16 REEP6 FBXO27 LDHD DLGAP4 HCAR2 PRR5 MOGAT2 SLC25A1 COA6 AIFM1 ROM1 FMNL1 LDHB GHITM PPP2R5A CTNNBIP1 UQCRQ ELF4 NR2F6 BCKDHB TKT RIDA DHRS11 ST6GALNAC3 ACSL1 MECR MRAP ACOT1 IGF1 ACOT2 SIGLEC9 RCC1L HK2 SLCO1C1 SLC25A10 TMEM92 POLR2E TMEM256 SLC19A3 HSD17B10 LGALS12 ATP5MF
Column: mmc2.xlsx-T2DvsNGT_PRE-genes; mmc2.xlsx-T2DvsNGT_PRE-Symbol

Genes (42): PNPLA3 MTHFD1 FGFRL1 SPX FAM89A CDKN2C ALDOC FFAR4 REEP6 DECR1 ACOT2 CHCHD10 COX7A2 SLC16A7 RIPOR3 SCD DEFB132 NOS2 PPP1R1B NDUFB5 MOGAT1 SLC4A4 PEX11A SYN2 ACADM PHGDH SHMT1 ECHS1 AZGP1 ALDH6A1 UQCRH BDH1 ACSF2 SREBF1 GYS2 FADS2 STOX1 SLC25A33 ELOVL3 CS LDHD PLCXD1
Column: mmc2.xlsx-T2DvsNGT_POST-genes; mmc2.xlsx-T2DvsNGT_POST-Symbol

Genes (974): CLEC10A NXF3 SAA4 GPD1 THSD7B SPI1 FAT3 AGPAT2 AQP7 CFD POLR2L SLC2A9 MMD SUCLG2 VMO1 HSD17B13 PHGDH SORBS1 MGST3 CDO1 ANKRD40 ATP5MC3 XPNPEP2 SGSH SIX1 MFAP5 ARHGAP29 ZNF541 MFAP3L SLC25A1 LGI2 PNPLA4 PDPN MESP1 STOX1 PDHX TPBG METTL5 HMCES UGT2B4 COX5B TSPAN3 RHBDF2 MARCHF1 NDUFS5 CSRP2 GRIN2B NDUFB3 TTC38 ANGPTL8 FOLR2 ADHFE1 PLD3 SPX CD163L1 LAG3 YWHAG MTARC2 ALDH1L1 CLEC4G MLXIPL FGFRL1 PLXDC1 BNIP3L MFHAS1 PSG9 UQCRH UCP2 MYO7A CD300A CXCL16 MEDAG KLHDC7A FAP TBXAS1 GSDMA COL1A1 NPR1 CD300C PLIN1 SLC25A16 SYNGAP1 PDGFRA TMEM120A MYO9B DHCR7 PLTP HSD17B14 TMEM106A C4B ALPL CCDC85A ELMOD3 PKD1L1 PNPLA6 COXFA4 RWDD1 PXMP2 BMF SLC4A8 CPAMD8 C1RL RBM47 BNIP3 NAGK ARHGAP4 B4GALT6 SLC38A5 PLIN5 HOXB13 MGST1 CCDC68 CLCNKA SCAMP5 TFEC ADCYAP1R1 AK4 ADIPOQ VWA8 FGF22 OSMR TMEM170B KRT14 SLC14A2 TMEM14B COBLL1 MTHFD1 OAS1 CD86 CFB NDUFS1 KCNIP2 PILRA TIAM1 C4BPB ATG7 GPT ZNF511 HTRA3 TRIM14 PPP1R1A GPAM MECR PLCXD1 XCR1 PTAFR OXCT1 FCGR2A MSRB2 CD300LG BTBD6 IRS1 KANK3 CPNE4 PGM1 FSTL1 TOMM70 PTPRF GNA15 LPIN1 ST3GAL6 CDH20 AKR1C2 BHLHE41 KIF25 MS4A7 ACSF2 GPT2 MGLL SACK1F KIF26A ADGRF5 TMEM50B TNFSF8 PEX11A IL1R1 NPC1L1 HLTF HLF CD74 MYORG AFAP1L1 FADS1 CD84 ACOT1 TRAK2 CPVL ASGR2 EMC3 POU2F2 NUDT8 SPIB SLC7A7 ADCY5 PIK3R6 SLC15A2 IER5L PARP15 ETFDH C1R SLC7A8 VKORC1L1 GFPT2 NTRK3 FITM2 FYB2 LRRC25 HILPDA SSC4D RHOT1 PCCA CTSZ IRX5 KLF15 SLC7A10 ANKEF1 YBX2 PTPN11 ATP5MG ANKRD30A MS4A4E PNPLA3 SLC40A1 EPHX2 ADCY6 PDE3B CAMK1 PHKA2 LPL STAT5A ADAMTS6 ECHDC1 RDH5 KLB PEBP1 ARRB2 PLCB2 SCD NDUFB5 LOC124906010 BCAP31 BCL2 PTPN14 CA4 CD53 HIBCH SLC25A18 SPAAR VMP1 EMILIN1 SSB NPY5R PKD1L2 ARMC9 PRKAR2B TYRO3 CR1 SNAP25 PCDH19 MRTFA CHST15 NNMT DGAT1 MMAB SECTM1 ARHGAP22 TMTC1 USP30 OR51B5 TFDP2 HPSE2 ACAT1 IGFBP4 UBXN11 FCGR3A TUFT1 GLIS3 SELPLG CLN6 C5AR2 SLC24A4 TCF15 AVIL AP1B1 LYRM1 NDUFA8 MAP9 TGFBI PFDN2 DPEP2 IFI16 ACADM CIMIP2B NTM FERMT2 HMOX1 PRSS36 PLA2G15 ADCY7 PMFBP1 RNASE6 ACADS EEPD1 PARVG FZD2 RAD51B EPB41L3 EIF2B3 NEDD4L ALDH6A1 DDHD2 IL18 ADORA3 NDRG4 BTNL8 ATP6V1D MME MOGAT1 L2HGDH KCNQ3 PLAAT3 KRT79 SHMT1 CCDC200 SNX24 MMP15 CRY2 KCNJ6 ETFB KDR NLRC4 HECW2 SLC2A4 FBN1 RUNX2 LILRA6 ACO1 VLDLR CEBPA CLVS1 CFAP221 SLC36A1 PRDX3 ATP6V1E1 SERPINE1 MAP3K20 C1QB SLC18B1 ELF4 TASL C1QC PIK3R5 FMN1 TRARG1 PSG5 LSAMP GPR137B TPP1 MS4A6A ASGR1 HSPA12A LILRB5 ITGA5 PCBD1 NMUR1 SNED1 SLC6A8 ACO2 TMIGD3 RIDA VSIG4 SBDS NPL S100A1 TUBB3 GBGT1 PDHA1 CDKN2C SPAG17 FH ATP5F1B PPM1B NECAB1 RNF213 LNX1 PDK2 MARCO GFAP ALDH2 DCTN6 RNASE2 CDH13 CAVIN2 SFRP2 ZNF746 MROH2A COX6A1 MTIF3 SUOX RORB SLC29A4 CCR1 CD28 NR2F6 NUBPL GLMP OSBPL3 ALDOC ALPK3 ADAP1 GFPT1 NCKAP1L CTSC MDH1 AZGP1 TMEM135 TMEM119 ATP5MK CYP1B1 LY96 PC PJA1 NRG2 GNB1L SLC29A3 ORMDL3 LILRA4 PPARG ATP23 CYB5B AGXT GHITM SIGLEC1 UGP2 DMGDH DBT ECHS1 NAALAD2 TET1 ECRG4 TMEM163 HSDL2 C3AR1 ADIPOR2 COQ9 RASGRF2 GLRX2 GFRA2 KCNAB2 PIK3R1 C1QTNF3 KANK4 COL5A1 HSD17B10 RANBP17 NOS1AP NGFR HACD2 ECI1 MS4A4A SUCLG1 STBD1 C1QA MAL2 GRIA4 RARRES1 FAM47E MYH14 COQ8A DMRTA1 ST13 GREB1 SFRP4 NOS2 TM7SF2 KANK1 PLB1 CCDC107 RNLS ZBTB46 CDHR3 PTPRM TMEM45A MPP7 C2CD4C RAP2B ELOVL3 SLCO1C1 FBXO27 CBLN1 ALDH1A3 EIF4E3 PSG3 TSTD1 FCN2 ARSB HLA-DRB1 TNFSF9 FAM89A FGFR2 DHRS11 GJC3 ADAMTS10 FAM162A AKNAD1 GPR162 NDUFS4 SNX3 NDUFAB1 C1orf162 SCUBE1 SLC37A2 TET3 MYZAP CLEC11A MNAT1 GHR PTPRH BCKDHB SGK2 KLF16 MOXD1 BMP1 STX11 FAM20A LIN52 FADS2 RMND5A ZYX SDHB TSGA10 WNT2 LACTB2 GPR146 TMEM150B MGAT4B ACACB TYROBP ASPNAT BTK CHCHD3 NAIP HLA-DMB GRPEL2 HSPB7 MERTK GPX4 DDR2 BMP2K ADA2 RAB39A HTR7 NUDT11 MTURN FZD4 WDFY4 CLMP CALB2 COX6C ACOT2 TMEM139 TNN ETFA PTPRO IRX6 AP2A2 HEY1 THRSP DNAJC15 TBX5 CALHM6 FASN MAP3K8 AACS DRAM1 CHP1 KCNC3 TBX3 ACSL1 DLG4 TF QDPR KCNA2 ACACA SYN2 ZMYND15 DLD SDHC HIBADH IRS2 CPT1A PKD1L3 TMEM120B MAP4K1 ADAP2 LGALS9 SLC25A33 DBI AAMDC OPN4 DHTKD1 AKAP1 C1S BGN SIGLEC9 RIN3 MLXIP ALDH9A1 PPP2R5A CYB5A RTN3 AFF3 ARL4C EMILIN2 MRAS RBM20 AKT2 PLAAT5 EXOC3L1 RMDN3 SYDE2 SIGLEC11 HADH CISD3 ATP6V0E2 ELOVL5 CCDC158 TMEM91 MAFB SLC16A7 GPHN AIF1 GDA ARRDC4 FOXO1 ATP5PF PCLO NDUFB7 ECHDC3 ANXA3 CXXC4 GYS1 FOSL2 BDH1 TLR5 MARCKS ADORA1 LRATD1 CNTFR GLIPR1 LGALS12 RAPGEF5 ACTBL2 TOM1L1 SIGLEC16 NDUFA6 VTI1B PFKFB1 SLC19A3 CAV2 AR LTF TFPI2 ANKRD46 MMUT HPSE CD209 CHCHD10 AASS KYNU PFKFB3 CDC7 UBA2 CCDC141 SCGN ST6GALNAC3 SAA1 CIT GAA ACADSB MYO16 CIDEC COX7B MPC2 FPR3 GNAI1 FANCE FBXO41 ECM1 MICALL2 HSF4 NFU1 RALYL DENND4B LILRB2 HCLS1 LILRB1 PGCKA1 GCDH PRRT4 THBS1 ZNF664 CHST13 CTSB SFMBT2 PSG11 RNF11 RCN3 LGMN LAMC2 PECR PCYT2 TBC1D24 CIROZ CYTH4 MILR1 KRT16 THBS3 TWIST1 MICB ABCC6 C1QTNF6 MRPS15 TECR RNASET2 LYRM7 CD180 CACNB4 EHHADH PSG1 ECI2 COX7A2 P2RX7 KCNQ1 ATOSA TEC P2RX4 MANBA VDR TRPM1 PRDX2 PCCB GPIHBP1 AIG1 TTYH3 ATP2B4 PTPN3 DOCK2 SLC25A51 NEFH SAMHD1 ACSS2 RNF180 COLGALT1 SCRN2 OSGIN2 CD4 CD33 KLHDC7B SLC25A10 MR1 LOXHD1 CMKLR1 CD200R1 SEL1L2 ABLIM3 G0S2 CD37 PDXK NHERF2 PNMA3 SLCO2B1 SYK PRDX6 KGD4 FGF7 HGF ATP5PD LDHD RET MRAP ACVR1C ANO6 CYP19A1 PLBD2 FUCA1 GYG2 SPTBN4 IRF5 CERCAM LSS COL6A2 HEPACAM GPD1L MCAM ISOC1 DMXL2 RUNX1 ITGAM PHLDA3 MAOB CCL18 PSG7 CFP UQCRC2 CIITA DOK2 COL1A2 BTNL9 ATPAF1 TIMP1 PCK1 HK2 PID1 CDCP1 GCNT1 PHYH DLAT LRIG1 TIMD4 SAMSN1 MOGAT2 STOM RAB42 MTARC1 PLAU POLR3GL FBXL8 AK2 PRG4 PEX19 MS4A14 NLRP3 GBE1 VEGFB CD163 LHFPL2 FAM9C CS DCXR KALRN MREG BPHL RASSF10 SLC4A4 PSG6 SUB1 ZC3H12D WASF3 HOMER3 CHST8 FGF12 SAA2 RIPOR3 MIDN NIPSNAP3B TMEM256 EHBP1 CCM2L LRRK1 SORCS2 CGREF1 SUSD3 C1orf226 FCGRT ACADL AGBL4 OSCP1 PPP1R1B CD14 S100B P4HA3 SUCLA2 ARHGEF16 MAOA DHRS9 DGAT2 HFE CADM2 DUSP4 ABCD2 ZNF518B HECTD2 MT2A VCAN FN1 GKAP1 FFAR4 NDUFAF4 DECR1 STAB1 SCG2 ADAMTS2 FGD2 HIGD1A LANCL1 PENK C8orf34 RBP4 SREBF1 C1orf115 CSF1R KLHL6 HCAR2 THEM6 VAV2 TPD52L1 REEP6 AK9 DHCR24 DHRS3 PHOSPHO2 TGFB1 PER3 LUZP2 ATP5F1C RASGRP4 BAIAP3 IL10RA ASS1 LILRB4 MRPS33 SLC25A42 FAH CCDC3 GLYAT C14orf180 CPED1 ALDH5A1 VIPR1 GABRB2 WDR91 PTPN4 TBC1D2 TMEM86A RGS5 CHPT1 RGCC MPV17L PRXL2A GYS2 SNTB2 RARRES2 MCCC1 LDHB ANGPT2 CADM1 RBP1 PTGR1 C2 MCOLN1 TRIM55 BASP1 CLMN GPR65 SERPINF2 CRHBP ACSS3 FABP4 CKB SIGLEC7 SLC16A2 KLHDC8B PTGIR BOK NRIP1 NFIA BANK1 DEFB132 TKT ABCC5 GPATCH11 GRN PLD6
Column: mmc2.xlsx-T2DvsNGT_REC-genes

Genes (975): FOLR2 RNF11 THBS1 FADS2 TOMM70 RALYL ISOC1 AKAP1 HTR7 MS4A6A SORCS2 UQCRH DHCR7 PNMA3 SLC15A2 CDH13 STAB1 FAM9C MPV17L GPT2 CLMN CSF1R UBXN11 ACO2 TMEM45A MICB CD300C CCDC200 PJA1 MTURN RASSF10 MAOA HSD17B14 DNAJC15 NIPSNAP3B GDA NLRC4 LILRB4 MS4A7 CD28 GABRB2 AK9 GREB1 KDR TWIST1 ANGPTL8 SPIB NOS2 MCOLN1 CCDC107 MECR BTK VWA8 ACSS3 RHOT1 DDHD2 SYDE2 DHTKD1 PTAFR AFF3 PC WNT2 PMFBP1 GPR137B CTSB PPM1B RBM47 LIN52 IRX5 C1QTNF3 NRG2 NPR1 C4B SAMSN1 PRDX3 WASF3 DOCK2 SAA2 ATP5MK STBD1 OAS1 OSMR C1orf162 DBT SSB PTPN14 PSG6 ABCC6 MAOB CD300A SAMHD1 SLC7A8 CTSZ PCK1 TIMP1 TPBG TLR5 CFD ALDH5A1 GHR COX7A2 LDHD HCLS1 PID1 CRHBP PER3 CACNB4 EIF2B3 RIPOR3 CNTFR TMIGD3 ATP5PD RNLS P4HA3 FCGR3A AKNAD1 PRDX2 SUCLG2 NDUFB3 MEDAG PLD3 WDR91 DHRS11 EXOC3L1 MT-CO3 FH FBXO41 MT2A MILR1 MAL2 C1orf226 EMC3 CD300LG VMO1 MTARC1 AQP7 SPAG17 SCAMP5 CYB5B CXXC4 HPSE2 MAP9 ZYX NFU1 SLC18B1 ATP2B4 NFIA CCM2L DLG4 ACSF2 SFRP2 KYNU PTPRM OXCT1 SIGLEC7 BHLHE41 MYH14 GRPEL2 PHYH COX5B HMCES CD84 UBA2 CYB5A CD163L1 LTF BAIAP3 ACOT2 CR1 ALDH6A1 RWDD1 GBGT1 HFE GPHN SFRP4 DHCR24 SYNGAP1 FZD2 GCDH LAMC2 HSF4 ALDH1L1 RAP2B LGMN PDHA1 SNX24 GNAI1 NAALAD2 SLCO1C1 ADCY6 COX6C MICALL2 PTGR1 PPP1R1B DOK2 ARHGAP29 SLC19A3 TGFB1 LGI2 FERMT2 LGALS12 SEL1L2 PEX11A CIMIP2B RGCC GJC3 SGK2 SAA4 FGFRL1 ST13 PRDX6 DRAM1 BTNL8 PSG1 KLF16 RHBDF2 NLRP3 SUSD3 ADCYAP1R1 HGF MMP15 VAV2 KRT79 C1R NOS1AP PCBD1 PDK2 CHST15 NDUFS1 VEGFB FBXO27 UQCRC2 ECHS1 PFKFB1 MR1 NTRK3 HILPDA ACACB PTPN3 PLAAT5 TYROBP FAM162A OR51B5 CDH20 DHRS3 ATP6V1D PLAU TMEM135 KGD4 MRPS15 IRS2 STX11 TFEC CALB2 ANGPT2 STOX1 IL18 TMTC1 ADGRF5 FAM47E GPD1L NPC1L1 LNX1 TRAK2 PPP1R1A CCR1 PSG7 ATP5PF UCP2 CLCNKA CHST13 MROH2A NDUFB5 KLHDC7B TECR LOXHD1 PHLDA3 C1S ADA2 TPP1 C1orf115 MGAT4B PIK3R5 KLHDC8B NUBPL SIGLEC16 RAB42 LRRK1 ATOSA ARHGAP22 TNFSF9 HTRA3 CHCHD10 GFRA2 ANKRD46 FPR3 NAGK RARRES2 ALDH9A1 ARSB SDHC ACADSB NXF3 C4BPB FADS1 CD33 ELOVL3 GYS2 AAMDC ALDOC ACOT1 ITGAM LILRA6 OSGIN2 ETFB GFAP MAP4K1 MDH1 CD163 MGST3 HSPA12A CADM1 GPT HIBCH MARCKS LILRA4 SLC25A10 KCNC3 ASS1 METTL5 C14orf180 BMP2K GFPT2 AK4 AP1B1 PHKA2 PRKAR2B ACVR1C DCTN6 KRT16 AK2 RTN3 USP30 TSTD1 SLC4A8 MCAM PLBD2 HECW2 GLYAT IRS1 CFP MRTFA AASS TTC38 FBXL8 VLDLR CLEC10A SLC2A4 PCCA BCAP31 FOSL2 TUBB3 COL1A1 TPD52L1 ACSS2 PKD1L3 PLD6 AVIL ACAT1 DUSP4 TBX5 S100B SLC25A33 CLMP LRRC25 NPY5R UGT2B4 VSIG4 CPNE4 SAA1 IRX6 CHP1 MOGAT1 SNAP25 ANKRD30A TMEM86A HLA-DRB1 POU2F2 AP2A2 TBC1D24 CAVIN2 CD14 B4GALT6 MANBA TFDP2 TRARG1 CHST8 AFAP1L1 MTARC2 RAB39A SLC25A42 NTM THSD7B FFAR4 SLC6A8 ZNF511 DLD MOGAT2 OSBPL3 CCDC3 VIPR1 SGSH ALDH1A3 ASPNAT FAM89A ALPL STAT5A HCAR2 KIF25 LSS VMP1 ECHDC3 SUCLA2 SLC29A4 RAD51B DGAT1 FSTL1 DLAT KLHDC7A PARP15 EPHX2 BMP1 GNB1L ADAP1 FMN1 XCR1 ATP5MC3 SPAAR CD53 GAA HLF NCKAP1L PPARG ATP23 ATPAF1 COL1A2 BTBD6 KCNJ6 MFAP3L FZD4 DCXR MREG SLC2A9 PRXL2A GLMP ADCY7 RBP4 SLC25A51 RIDA TRIM14 IL1R1 PLIN1 AIG1 TSGA10 MYORG PTPN11 SLC36A1 DDR2 GKAP1 CPVL TMEM120A DHRS9 GPATCH11 PILRA C2 PDPN SLC40A1 MPP7 CCDC158 MRPS33 PHOSPHO2 ANKRD40 COQ8A CD74 PCDH19 GYS1 GLIS3 PSG9 FOXO1 CRY2 BCL2 LRATD1 HMOX1 ANXA3 RNASE2 TMEM150B KIF26A ZC3H12D CD37 GHITM AGBL4 IFI16 RBP1 COX6A1 POLR2L ITGA5 ACSL1 HECTD2 SACK1F HADH ADIPOR2 HLTF NMUR1 ADORA1 MLXIPL SORBS1 RIN3 ZNF664 KCNQ1 HACD2 PDHX TRIM55 SLC25A18 G0S2 AKT2 PEX19 CPT1A PPP2R5A BPHL NDUFS5 DBI THRSP YWHAG CLN6 TCF15 GNA15 ARHGEF16 STOM FCN2 RAPGEF5 PLXDC1 C1QC SLCO2B1 XPNPEP2 RMND5A HIBADH FUCA1 NHERF2 SLC25A1 MESP1 YBX2 CISD3 PLCB2 GLRX2 CD200R1 TF BOK CCDC141 TUFT1 LSAMP PDE3B MAP3K20 PKD1L1 FAH TSPAN3 ECHDC1 MCCC1 ARMC9 ATP6V1E1 TMEM119 FGF12 PTPN4 SCD NAIP CD86 ANO6 SUB1 VTI1B LRIG1 NDUFB7 TMEM256 RNF180 TNFSF8 CHPT1 NRIP1 GSDMA VCAN TBXAS1 REEP6 LAG3 SLC16A7 CYTH4 KCNAB2 BASP1 ASGR1 ZMYND15 BDH1 SLC24A4 NDUFS4 SSC4D MMUT HSDL2 FGF7 MTIF3 LANCL1 FCGRT NR2F6 EPB41L3 CLEC4G TMEM106A SCGN CERCAM ADAMTS2 NGFR NDRG4 PCCB COLGALT1 PRRT4 LY96 CYP19A1 NDUFA8 FGF22 NEDD4L ACADM P2RX7 GPD1 EHHADH FBN1 MAP3K8 DPEP2 SLC7A10 KANK4 TNN SUCLG1 PCYT2 PRG4 COXFA4 POLR3GL TMEM163 MGLL ADIPOQ NUDT8 FYB2 BANK1 RET ACACA C1QTNF6 ECM1 GPAM ELOVL5 PHGDH SNED1 ADHFE1 ACADS LYRM1 ARRB2 ARRDC4 ACADL CFAP221 MSRB2 LILRB5 FGFR2 CAV2 KLHL6 RDH5 DGAT2 LACTB2 ACO1 PGCKA1 PDGFRA IGFBP4 ATP5MG RASGRF2 GPR162 AR FAM20A GPR146 CXCL16 BCKDHB MARCHF1 FABP4 CSRP2 CGREF1 SLC29A3 MS4A4A SIGLEC11 ASGR2 HOXB13 EMILIN1 ADORA3 GRIA4 AGXT SNTB2 CD209 MOXD1 MLXIP LILRB1 MERTK CDC7 MRAS MAFB PSG3 MGST1 NEFH TASL CMKLR1 HLA-DMB KRT14 GRN IRF5 MMAB FN1 MARCO HSPB7 SIX1 FASN TET3 CPAMD8 CBLN1 C8orf34 PLB1 PNPLA4 QDPR RCN3 PCLO ST6GALNAC3 CS ABLIM3 CD180 C1QB TIMD4 CCDC85A SERPINE1 ADCY5 HSD17B10 CAMK1 AGPAT2 KLB PTPRH MYO7A CALHM6 IL10RA TOM1L1 SLC7A7 BNIP3 VKORC1L1 SLC37A2 ETFA SPI1 TGFBI ADAP2 GYG2 MMD BGN MYO16 EEPD1 TM7SF2 PFDN2 SCRN2 MRAP PARVG MYZAP CDCP1 MS4A4E TIAM1 CTSC MNAT1 TET1 ECRG4 SNX3 GLIPR1 PECR CLVS1 FANCE HPSE TBC1D2 SELPLG CFB MS4A14 GPIHBP1 RNF213 FAP ETFDH ATP6V0E2 LPIN1 CD4 UGP2 ECI2 IER5L ATP5F1B NDUFA6 CHCHD3 TRPM1 WDFY4 NDUFAB1 FCGR2A TKT PGM1 RNASE6 C2CD4C HK2 LILRB2 KCNA2 CPED1 C1RL TMEM14B CA4 ELF4 HEPACAM TMEM120B RUNX2 SLC4A4 TMEM139 THEM6 SUOX MTHFD1 SCG2 C3AR1 FGD2 CIDEC TEC LHFPL2 ARHGAP4 PTGIR MFAP5 DMRTA1 BMF DEFB132 SIGLEC9 NUDT11 THBS3 LUZP2 PENK MFHAS1 SLC16A2 TMEM91 MME RGS5 PEBP1 CIITA EIF4E3 AIF1 CDO1 PLCXD1 PLTP PLAAT3 PSG5 LDHB TFPI2 HOMER3 PXMP2 ECI1 COX7B RANBP17 ATP5F1C RBM20 GCNT1 HSD17B13 PNPLA6 LPL RNASET2 GBE1 OPN4 SYK KALRN SECTM1 DMXL2 ABCC5 LGALS9 CLEC11A SPTBN4 HEY1 PTPRO TTYH3 NDUFAF4 ST3GAL6 KANK3 PIK3R6 ACTBL2 PKD1L2 PTPRF KCNIP2 GPR65 MPC2 S100A1 LYRM7 KANK1 L2HGDH PLIN5 NNMT DENND4B RMDN3 EHBP1 CEBPA CADM2 TMEM50B SLC14A2 DECR1 COQ9 SHMT1 TMEM170B CDKN2C ALDH2 TBX3 AKR1C2 NPL CCL18 P2RX4 MYO9B CIT PRSS36 MIDN PSG11 SREBF1 KLF15 ARL4C ANKEF1 SYN2 FAT3 AACS SLC25A16 SPX PDXK CDHR3 ADAMTS6 VDR ORMDL3 SFMBT2 OSCP1 AZGP1 ZNF746 PFKFB3 COL5A1 CYP1B1 C1QA ABCD2 BTNL9 EMILIN2 GPX4 GRIN2B COBLL1 SDHB DMGDH CIROZ ADAMTS10 SCUBE1 SIGLEC1 ALPK3 CCDC68 ZBTB46 COL6A2 ZNF541 SBDS HIGD1A CKB ELMOD3 SLC38A5 RARRES1 ZNF518B RUNX1 TYRO3 GFPT1 PLA2G15 PIK3R1 C5AR2 PNPLA3 KCNQ3 RASGRP4 NECAB1 BNIP3L CHN2 RORB FITM2 ATG7 SERPINF2
Column: mmc2.xlsx-T2DvsNGT_REC-Symbol

Paper: PMC10829726
